Paper: PMC10943485
Source: Rummagene, which extracts columns of genes from supplementary tables. Genes are given as human symbols even where the study used another organism, and not in the table's order.

Column: mmc1.pdf-0-Gene
Genes (12): CSF1 ISG15 LY6E OAS3 PHF11 PPP1R15A RIGI SHISA5 UBE2L6 USP18 WARS1 ZC3HAV1
